Paper: PMC11405645
Gene lists read by software from the paper's tables and supplementary files (Rummagene). Names were converted to human gene symbols, whatever the organism studied; row order is not kept.

Column: 42770_2024_1413_MOESM2_ESM.docx-0-Group
Genes (6): BAG6 C6orf47 CLIC1 GPANK1 MSH5 PRB3
